Paper: PMC7771332
Gene lists read by software from the paper's tables and supplementary files (Rummagene). Names were converted to human gene symbols, whatever the organism studied; row order is not kept.

Column: v1.xml-TABLE_2-Gene
Genes (9): CMTM4, DDHD1, ENPP5, GDF15, HIF1AN, HOXB6, MYCBP2, PSMD6, VEGFB

Column: v1.xml-TABLE_3-Gene
Genes (11): AXIN1, AXIN2, CCND2, HDAC11, HDAC5, KAT2A, MAML1, NCOR2, PPARD, SKP2, TCF7

Column: v1.xml-TABLE_4-Gene
Genes (29): C1QBP, COPS5, DDX18, DDX21, DHX15, EIF2S1, EIF4A1, EIF4E, EIF4H, ETF1, EXOSC7, HNRNPR, NCBP1, PA2G4, PSMA2, PSMB2, PSMC6, PSMD1, PSMD14, RPL14, RPL22, RPS6, SERBP1, SNRPD1, SRPK1, SRSF1, SRSF3, UBE2E1, UBE2L3
